Gene lists read by software from the paper's tables and supplementary files (Rummagene). Names were converted to human gene symbols, whatever the organism studied; row order is not kept.

Genes (6): CCR4, CCR7, CCR6, CXCR3, CD4, CXCR5
Column: keaf439_supplementary_data.docx-1-Antigen

Paper: PMC12671868
